Source: Rummagene, which extracts columns of genes from supplementary tables. Genes are given as human symbols even where the study used another organism, and not in the table's order.

Genes (17): CCR1, CCR10, CCR3, CCR4, CCR5, CCR6, CCR7, CCR8, CCR9, CX3CR1, CXCR1, CXCR2, CXCR3, CXCR4, CXCR5, CXCR6, XCR1
Column: elife-99373.nxml-Table_1-Chemokine_receptor

Paper: PMC11850004
